Paper: PMC3000836
Gene lists read by software from the paper's tables and supplementary files (Rummagene). Names were converted to human gene symbols, whatever the organism studied; row order is not kept.

Column: 1745-7580-6-10.nxml--TLR_signaling_pathways_Cascade
Caption: not previously annotated in TLR pathways, and present in DC-ATLAS is presented in Table **1**  DC-ATLAS curation results: number and names of new genes present in TLR pathways of DCTLR1/TLR2TLR2/TLR6TLR3TLR4TLR5TLR7TLR8TLR9
Genes (6): TLR8, TLR7, TLR4, TLR5, TLR3, TLR9
